Paper: PMC13811264
Gene lists read by software from the paper's tables and supplementary files (Rummagene). Names were converted to human gene symbols, whatever the organism studied; row order is not kept.

Column: v1.xml-Table_3-Gene
Genes (5): CD40 CD47 ICOSLG PVR VSIR
